Source: Rummagene, which extracts columns of genes from supplementary tables. Genes are given as human symbols even where the study used another organism, and not in the table's order.

Genes (1636): CDK17, NR2F2, CEBPD, HDAC2, NEGR1, LRRC41, ELK3, AP3B1, BBS12, FOXP1, TM4SF1, GFPT1, CALM1, POU5F1B, WFDC3, CSGALNACT1, LDHB, GOLPH3, SHB, WIPF1, DNAH6, VEGFC, TMTC3, FBN2, MYH9, NUCKS1, CALD1, DLC1, SOD3, NAV2, DUT, TGFBI, RGS3, CPA1, KRT39, TPBG, ZNF76, UBE2H, RPS8, VANGL1, LGMN, KPNA4, ARHGAP18, ARHGAP35, NLGN1, KICS2, MEAK7, APCDD1, BCL10, ARHGEF28, PLAU, CLIC4, SLC25A26, CHCHD2, AP5Z1, AKR1E2, IL21, PDCD1LG2, C11orf58, STEAP1, KIRREL1, MAGOHB, FAM133B, PSG9, HIF1A, APIP, IGF1, AQP9, NPC1, HGF, ANKRD10, MED30, ACTR3, PJA2, MPP4, H4C2, RLIG1, MFGE8, SSR3, SIPA1L1, SEMA3A, ANAPC7, SNX9, PRKDC, CCDC25, TWIST1, WWTR1, PHF19, ASB7, RAP1B, TRABD2A, NFATC2, DENND3, ERCC1, BARD1, GAP43, EIF4B, SASH1, LRTM1, DOCK10, MLPH, PLCB1, FSTL1, PITRM1, RORA, ITGA1, FOLR3, CSF3, RIN2, TSPAN4, SUGCT, NTM, RPN1, POLM, NEK7, KRT81, INSYN2B, CSNK1A1, CTLA4, GNA12, PGS1, VCL, PRKG1, SPRED2, TMSB10, NUBP1, CDK6, DKK2, PIEZO2, RPL10, BCAR3, FOXN3, IER2, CCND1, LIPF, STK17B, ADM, HTR1B, FKBP3, IL37, CDIN1, GSDMC, TNRC6A, GCNT4, ALCAM, DGUOK, LRRC8D, ZBTB25, DPF3, XBP1, PTGES, SCN1A, FOXD1, RAD51B, ME3, H2BC17, IER5, ALG14, SENP6, OTOL1, SNRNP48, TNFSF18, CLDN16, VAT1L, ABHD10, H4C3, POSTN, DAP, PICALM, TRAF3IP2, POMP, PRSS23, GTF2H1, CPQ, ATP2A2, PTPRO, NID1, CD44, GTF2A1, CSRP1, TNRC18, SLC3A1, NSL1, ARHGAP11B, FKBP1A, RCN1, ASB5, FGF1, HIPK3, BMAL1, PGRMC2, PIGB, ARHGAP29, HIVEP2, DNAJB12, KCNE4, SLC38A2, MTCL1, MEDAG, VTA1, ELL2, CROCC, LAMB1, DGKI, RND3, OPTC, ERGIC1, XPA, SORT1, DNAJB4, DLX2, NAA20, C11orf65, SPATA31C2, SERP2, KCNMA1, TBX3, KCNA4, GADD45A, CIDEA, ABCC9, CEP112, LARS2, MMP14, ABCC2, MGAT5, ARHGAP12, ATF1, PTP4A1, LAMA1, METTL4, KIF13A, PUS7L, OCIAD1, CTXN3, ANXA5, TBC1D2, CLINT1, SERPINB6, UCK2, MYL12A, WDR81, DDX39B, RELCH, TBX15, LDHAL6B, PXDNL, TTC32, SLC16A1, STIL, TMEM200A, HIPK2, CD274, TRIB1, OR6Q1, EBLN2, SLC33A1, CCBE1, CXCL2, THOC1, EDN1, PMFBP1, PNN, ZC3H4, C1D, NSUN3, CAMK2D, CHD2, MARK3, CCNC, EVC, ADAMTS6, ARMC9, RHBDD1, TMEM131L, INPP4B, IGFBP3, CTDSP1, GPX4, CDK12, ZHX3, INO80D, USP40, CTDSPL2, C11orf71, BTRC, PDE7B, GHITM, STK4, IL4R, ATP5F1A, NHLRC2, INTS12, NUF2, WDR74, AMOTL2, GMPR, IRS4, SELENOK, DIPK2B, FZD8, MTX2, VCAN, SECISBP2L, H2BC12, ESCO1, RIPK2, KRTAP4-7, ASAP2, ZC3H11A, SKIDA1, NMNAT2, ASPHD2, PHF3, PALMD, PTGER4, COL8A1, DNAJC15, TSPAN5, HNRNPA2B1, MFAP1, ZFAT, H3C8, TMEM184B, GCOM1, PRNP, TNFRSF12A, CCDC34, NFIC, GOLIM4, PMAIP1, TMEM17, ALKBH3, RTKN2, SGCE, SYNPO2, SLFN5, MGME1, PLAC1, HLCS, GPRC5A, H1-1, PIGN, TOP1, TMEM72, TIMELESS, PDCD6IP, LPAR1, GIT2, HYCC1, NRDC, WBP4, FOSL1, SNX29, RUFY3, GPX8, GEN1, PXDN, ECT2, CCDC80, H3C4, PREP, POLQ, CDKN1B, SLC4A7, ATPSCKMT, SLC39A10, ADAM9, SRRM2, PRR16, ARSJ, TAGLN2, COL6A3, SMAD7, PEG10, CORO1C, IRF2BP2, FBXO48, ANKRD50, STC2, PLSCR4, ATP8B1, SEMA3C, CNST, ANP32E, HMHB1, BICRAL, ATG10, RUSC2, TMEM222, ZNF143, TRIM34, LIMS1, MEIS1, IRX3, CITED2, DDX6, CFAP210, PRKAG2, OR4C46, MORF4L1, ZSWIM4, VGLL3, GPSM3, DDX60L, LOXL4, AFAP1, ANGPT1, NRP1, ADH1C, HS3ST3A1, CFAP299, H3C3, VXN, SH3BP5L, LAMC2, ANKRD35, LGALS3, VPS4B, PODXL, ABCA1, H4C5, MAP7, ASPH, SEC31A, MDM4, CCAR1, PCDH18, TM2D3, SFRP1, OR10V1, GRIN2A, TPTE, TARS2, FAM184A, USP49, PTX3, MRPS24, UACA, TOP2B, ZSCAN26, RASSF6, CDKN2C, MPDU1, NT5C1B, STAG2, NPAS2, CEP63, OLFM2, ADAMTSL1, H1-4, MECOM, SLA, CYTH3, DLG1, MTCH1, KLHDC4, RAP2B, FBXL5, CABLES1, DPP9, ZNF469, TOR1AIP1, RPS18, EMB, LAYN, SPIN4, GNAI1, MCL1, SLC27A1, SMAD3, DEPDC1, STXBP5, DUSP7, BOLA3, CCDC14, SNRPE, ZNF708, PGM1, ESYT2, KRTAP2-3, CDH8, BFSP1, TRIM56, ARNT2, TWF1, ADTRP, COL6A2, CSDE1, LEPROT, PPARD, PTP4A2, LYRM1, RAB3B, INSC, BCL11A, ESD, CR2, EXOSC9, CD180, BTD, IL12A, ALG10, ENAH, CDH11, STS, CLXN, SNAI1, USP44, SIRT4, CXCL6, AGA, MRPL39, S100A2, MRPL36, DCLK2, EML1, COL4A2, STPG4, PTEN, IL15, SCAF4, GABPB2, ZZZ3, PTPRB, TMC1, SREK1, VIM, PSG5, PTGES3, DPYSL3, SLC1A7, HAS2, ATP6V0E1, RSRC1, LAMA4, ZNF217, PSD3, MB21D2, SRRT, KIAA2013, CAPZA1, SH3BP4, KRTAP4-9, MTHFD1L, PUM1, RNF152, H2AC14, SEC24D, DTL, THSD4, CD226, DAB2, ENO1, GIPC2, CPEB4, PDE4DIP, HEG1, PALM2AKAP2, ADGRL3, RBMS3, RPS11, BTBD19, MCTS1, ETF1, KITLG, H4C13, FRMD6, NR5A2, OSR2, EWSR1, NEU1, TRPS1, COPS8, KCNU1, SLC35B4, PHC2, RASGRP3, RNF169, RASA2, ARL14EP, SLC4A3, RBM7, GADD45B, ETV1, LRRC49, MYOZ2, SLC16A7, AKAP13, ETAA1, NNMT, RSU1, PRPSAP1, PHLDA1, ARPC2, CYBRD1, MTHFD2L, MYRIP, VRK2, RASA3, NDUFA12, CFAP36, FKBP10, ROCK1, PCID2, ZNF121, TPD52L1, NECTIN3, SPRED1, PIM1, FEM1C, SPHK1, HTR1D, RMDN1, C11orf91, C6orf132, DSEL, SMURF2, ZNF562, KCNS1, PRR14, HFM1, KRT20, ZNF280D, VPS29, INHBA, DUSP6, PDE4D, SLC30A7, ZNF318, GOLGA5, KRT34, LHFPL2, NBAS, UNC5CL, MRPL1, VPS13C, PAMR1, CLDN1, TNFRSF1B, SLC8A1, REEP3, RNASEL, BTBD3, TBC1D19, CBLN3, LLPH, SNX6, OLFML2B, SUSD1, ABHD5, ST8SIA6, NMT2, CABCOCO1, CENPC, NUP214, SERTAD2, ELF1, CFAP20DC, LAMA3, LIG3, RPS7, RUNX2, SFSWAP, ZNF438, CDH13, VPS37C, EPAS1, TM4SF4, LUZP2, LRRC14B, NUP58, ANKFN1, DGCR6, DUSP1, YWHAQ, UTRN, TEX14, TMA16, KIAA0319L, UFC1, BNC1, ATP1B1, YAP1, PAM, AVL9, HES1, BAZ2B, RAD18, HOXB1, C6orf62, LNPK, KRTAP4-8, CHD1, CLIP2, NAALADL2, WWC2, PPP4R2, ACTL8, COL12A1, SLC26A5, COLEC10, BNC2, PDE1C, COL5A1, WDR75, MME, MTMR9, FEZF2, RIBC2, EPG5, TMEM217, TTC23, DKK3, SATB2, RASSF10, MOK, DORIP1, SCAND1, VAPA, GP5, HDAC7, TAS2R1, QTMAN, SRFBP1, RIOK2, ACBD5, AHR, PPP2R3C, HLX, C2orf69, RPS15A, TRMT9B, LMNB2, JMJD1C, CCN2, CALM2, AXDND1, LIG4, LYZL1, PEX2, ANO6, FRMD4A, ADGRG6, PLAT, NUDT12, HOXC6, H1-3, PTPRG, ACTA2, HEMK2, LACTB, SIGLEC15, ETS1, SUGT1, PPP1R18, TCF4, CTSB, SPOCK1, PDGFRA, TNS3, H4C1, SH2D5, HERC4, CREB3L2, RRM1, RIC1, KLF6, BRWD1, ZNF385D, PANX1, ATG2A, ANKRD33B, UBE2E3, TRAM2, INVS, EXT1, ITGBL1, TARS1, APBB2, TAOK3, TFAP2C, WNT2B, MYEOV, PPP2R3A, SLC7A1, EPHA2, ABCC12, ASB1, FIBIN, LYST, CWC22, ARHGAP11A, PIP5K1A, MMP16, CCDC9B, FLNB, PRG4, CCN4, TBX2, POLD3, SYNPO, LY6K, HNRNPH3, SH3RF1, VAMP3, JARID2, MAP3K20, NAV3, GTF3C6, CYREN, WWC1, ACTN4, RPS6KA2, ENPEP, MRPL3, SPCS3, HSF2BP, PTPRQ, GARIN2, RERE, CXCL8, FOSL2, DNAJC13, ATP10D, TRDMT1, DNAH5, STOM, TM4SF18, OR51B6, PRPF40A, SLIT2, SPRY4, SERPINE1, SLC43A3, E2F3, MOCS2, KCNJ16, LIF, RPL30, CLEC14A, CLTC, ITGB6, VPS53, RAB23, CYTIP, MMAA, MRPL33, LOX, COLEC12, VMP1, SNRPC, THAP5, HS6ST1, CDCA7L, KCNK2, BST1, KCNJ8, COL1A2, CITED4, AGBL3, PTPRU, ASAP1, IRS1, ZNF518A, KDM3A, SYTL2, TPM1, ADGRL2, FGFBP1, EXOSC8, MROH9, GABBR2, LHFPL1, BAALC, NMI, STXBP6, HDAC9, NSMCE3, NDST1, KIF23, ZBTB4, MCFD2, FYCO1, SMG9, THAP1, NFKB1, CDC42EP3, SNAI2, NEK9, RAI14, ERCC6, DLGAP1, CHSY1, CD59, TBC1D1, SUCLG2, PDHB, ADAMTS14, RPL22L1, APBB1IP, MAML3, MYLK, AP3M1, ZBTB20, MGLL, CDK15, TNIP3, MCHR2, ETNK1, UBR1, BBS10, CRIM1, BZW1, GALNT5, COPS4, ZBTB17, PABPC1, FEZ2, EN1, DUS1L, VPS35L, ABL2, ZNF302, NSMAF, ANAPC15, CDCP1, NLRC5, RAD23B, SERPINB7, AP4E1, DCBLD1, HOXB2, ATOX1, IFIT3, RPGRIP1L, ATG5, SDCCAG8, MRPS10, MYPN, BIRC2, PRDM1, TWIST2, PSMB2, UBE2V2, PADI1, MYOF, PSG3, BRD2, PRKCA, ACTBL2, ENSA, ZBED11, KCTD10, CHIC2, ANXA2, GNA14, PDE4B, SLC7A11, NDRG1, DDX3X, NEK6, RASL11B, CWC27, NREP, PKIG, EPHX3, ABI3BP, CD164, CUX1, PLD1, GDNF, CBLL1, FAM241A, FBXO28, MORF4L2, BRCA2, DCBLD2, SPRY2, MEX3B, CAP1, CPNE4, CCN6, GANC, KCNQ5, MYO1B, CYP11A1, CARTPT, TAF13, CCDC190, PHLDB2, IGF2BP2, ADCY10, SNRNP35, GYG1, DOCK5, XRN2, GRAMD2B, GPC6, WARS2, APOLD1, ARHGAP42, NLRP10, DDX47, SLC35B3, GLIS3, SLC9A7, CEBPB, ALDH1A3, DAPK3, MPC2, ZKSCAN4, ABHD17C, CSF1, PPP1R10, HIBADH, ATP6V1G3, PRUNE2, PTGFR, OR5B3, GORAB, HEXIM2, TTPAL, RMI1, METTL27, ATF7IP, CHRNA1, MYF6, SUCNR1, KRT80, SKAP1, POLR3B, SCHIP1, RIN3, DR1, PSG11, RRAS2, GTF3C3, PSG8, SCFD2, CDKN2B, LAMC1, PPID, CLIC5, INTU, GIPC1, SLC7A14, TSPAN3, FST, MEIS2, MSRB3, ZNF74, TMEM270, FBLN7, ADRA1D, IPO5, AFG1L, VGLL4, SEC22B, LATS2, DST, KCTD4, H4C6, EMILIN2, SPP2, OPCML, GJA1, THUMPD3, BMPER, ESCO2, FBXO30, MMP13, FNDC3B, GTPBP4, ARF4, LTBP1, ZNF281, NCKAP5, HOXC4, CREBL2, CBLB, ZIC1, CHMP6, ELP2, TPP2, ZC3H6, CD83, NR3C1, GLIPR1, ZNF460, HOXC5, TYW1, SIPA1L3, H2AC11, BTBD10, HECTD2, PRKD1, NOTCH2, SMAD4, C11orf87, DCLK3, LDB3, CLDN12, ALPK2, CPM, STAG1, SPDL1, ERBIN, GPM6A, DKK1, CNIH3, UGP2, SIM1, UBASH3B, RBM26, PTPRC, GOLM2, ADGRL4, FGF5, GOLGA6A, SLC5A12, ZBTB18, HSF2, KRT8, SPTBN1, TPRG1, NF2, RIMOC1, CFLAR, LIMA1, GPR135, SEMA3D, SEC14L1, ZFP36, EIF2D, TXNDC15, BEND6, CDC27, RAPGEF2, TRIB2, SF3B3, AK5, MTFR2, SMIM14, OXA1L, LRIG3, RGMB, SF3A3, ITGB1, CHMP1B, DTWD1, ARF6, CHAC1, C1orf87, CAPN13, GRAMD1B, CAV2, KAZN, SLC38A6, PTMA, BHLHE40, MYC, MYL12B, GRIA1, UAP1, DERA, DDX50, WNT5A, DDR1, FIG4, ANXA4, CRY1, CDK5RAP2, C2CD2, ASAH2B, TGFBR2, ELP4, COPZ1, FHL2, CASS4, H4C12, H1-5, INTS14, PPP1R12A, SLC44A1, HSPA8, TXNRD2, ZNF688, SRGAP1, ACCS, SUN1, CDC50B, PCBP1, ANK3, H1-2, CLN8, FUBP1, TMEM267, PSG7, SAMTOR, SOWAHB, CDH17, CKAP2L, SOCS5, IL6, ZFP36L2, COL5A2, TMEM135, TSPAN2, CZIB, S100G, TPM4, NAV1, ZNF23, CSTF1, VCP, DOCK2, ORMDL1, RASAL2, ZFP36L1, FN1, NACA, TMX3, PDLIM5, SMC2, ZHX2, MEF2D, LPP, RIMS1, MKLN1, TNFSF8, ARHGAP17, TMEM212, SPP1, YWHAE, MET, H2AC16, HNRNPF, MBNL2, GNG11, ARHGDIA, SACK1C, LRRC17, GART, CREB1, PTAR1, DYRK1A, ITGA5, KCNS2, RPLP1, CXCL12, TCIM, PCDH10, BCAP29, MTAP, CWC25, NLK, TNP1, ZNF675, FGF2, RICTOR, MUSK, C1QTNF6, PRRX1, MSR1, PLSCR5, ERI1, GBE1, CRADD, PCSK1, TCF12, SLC3A2, MMADHC, KRT23, GOLGA4, SNTG1, TES, UGCG, CDH2, BCL6, NUAK2, ERRFI1, FLT1, HEATR6, RALA, BLK, RBM39, AGO2, RFX8, CCR7, ZMIZ2, FBXO5, HNRNPR, CAND1, CAV1, LURAP1L, CD36, DOK1, SDC2, XDH, RUNX1T1, ABRA, PBLD, DDX17, MSANTD4, CLEC3B, LMO7, PSG2, TENT5A, IRAK1BP1, IER3, PRELID2, THBS2, FNDC3A, HTR2B, H2AC20, METTL2B, MARCKS, LRRFIP2, NT5E, KIF26B, MBP, WSB1, PCDHGC5, CAPN2, IFIT2, FLRT2, NRIP1, COPRS, CGGBP1, C12orf75, CCNI, KCTD20, SRGAP2B, SEMA5A, EBF1, NGF, RFPL4B, ADRB2, ARHGAP24, REP15, SORL1, DOCK9, JCAD, C6, EBF2, NIBAN2, RPL15, CYB5D2, TFPI, AHNAK2, RPS14, EML6, ADAR, C2CD5, IL7R, AP5S1, SHOC1, EGFL6, THBS1, CHCHD5, DHCR24, SLC44A3, TMEM144, MBNL1, EIF3D, COA5, CYP11B2, AKAP12, STAT1, ADK, NRG1, SAMD4A, TMEM158, RUNX1, DRC8, RPL10L, PGGT1B, MYO1E, FOXF2, EGFR, KRR1, PRCP, MYO10, TRIM55, TAX1BP1, EPC1, DNAJB6, ZRANB2, ACYP2, RPTOR, GNAL, HSD17B12, ARID1A, MAP2K6, BCKDHB, DCT, NTN4, GTF2I, NFX1, PPP4R3A, BCL2L1, DOP1B, RAB32, TLE4, JUN, SP1, CENPN, GREM1, USP20, ETHE1, CCDC171, NEMF, POT1, ADAMTS2, TSPAN18, SAMD12, EDEM3, ATP5MC2, AHI1, RTN4, ERCC2, ARAP2, FMC1-LUC7L2, NKX2-6, KRTAP2-4, CIT, AKT3, DDX10, COL1A1, EIF3F, ESRRG, NFE2L2, RMDN2, PHF20L1, SOX9, OXR1, TAS2R60, TENM2, AMOTL1, ACTL7B, AXL, ERMN, USP47, COL3A1, MICU3, FBXO33, SGK1, P2RY6, PTPN14, ZNF532, RTF2, DRG1, FOXI1, PPFIBP1, DARS1, PIGV, FJX1, SNTB1, LPXN, RGS1, LARP6, CLMP, NABP1, STARD13, NMBR, KLC1, PRKAA2, ANKRD30A, ZNF644, CLCF1, KLF7, MCM5, CUL5, ATP23, EIF1B, POU2F2, PDGFC, YBX1, FILIP1L, SSH1, MMUT, ZNF716, CCNL1, CREB3L1, PFDN1, FBXW4, POTEA, INHBC, KLHL21, CDH20, YIPF5, TSC1, CUBN, WDFY2, GALNT15, COPB1, GPR19, TRMT1L, NME7, ASXL1, MICAL2, JADE1, ZNF292, PLEKHF1, RXFP2, CCDC71L, ZSWIM2, C12orf60, TEAD1, IPMK, KBTBD3, RPL37, GALNT6, SNX5, KLF12, RAB5A, ZNF335, DPYSL2, GSG1, PSAT1, PLOD2, HMGA2, TFB1M, PPIF, PLN, SMARCD2, WASL, NEDD4L, SPARC, SUSD2, EED, SEC16B, SGIP1, C4orf51, KCNG1, MED27, ZBTB38, HAAO, DECR1, SNX7, RNF6, CDC42EP4, AURKA, SMARCAD1, SPATS2L, SLC20A2, S1PR1, CCN1, GLTP, PSG1, GDPD4, CTNND1, ITGA2, CCNT1, CDKAL1, COPS2, CDC25B, ALK, KIF18A, RBPJ, CCDC85A, EVA1A, RCAN1, PRIM2, KCNJ15, TRIM59, SAMD9, PBX3, F3, UBE3D, NFYC, MOCOS, TMEM43, FMN1, LSP1, METTL15, TMEM170B, TGFBR1, AZIN1, WEE1, NDUFS1, EPHA4, ARL4C, ATAD1, FMN2, NUP153, AFF3, FABP6, GLIPR2, PIP4K2A, RASSF8, KCNIP3, ZBED5, MRPL48, MUC13, TANK, DDIT4, ANK1, TP53I11, ABL1, FBN1, TMEM165, EXOC6B, FOXL1, PRPF18, ENPP2, ANKRD28, TNFRSF11B, CUL4B, ADAT2, COQ2, TRIO, MYBL1, TMEM64, ISY1, MTMR2, HOMER1, PDZRN3, DUSP10, CPED1, METRNL, STK17A, DCLK1, CD109, TUT7, NAF1, SLC25A46, DDX54, H4C11, ZFHX4, ZMYND8, MAFK, ZNF622, RACK1, TGIF1
Column: mmc3.xlsx-Table_5-Gene_Name
Caption: sites between WT and HGPS cell lines are provided in Table 3, Table 4, **Table 5**  Table 5WT and HGPS common sites

Genes (1919): ADCY9, ABCF2, CLMP, OMG, RBM5, PIK3R3, YAP1, KDM2B, ZDHHC1, CD44, SCNN1A, BIN3, RIF1, MICU1, SCHIP1, NAB1, WDR26, HRK, LPP, CLDN12, ARID1A, ITPRID2, NUP62, PBX3, SPP2, ZNF724, JTB, EIF4H, TRIM38, POLDIP2, LAMC2, GRK5, SRP9, CLSTN1, PRELID3B, FAT3, ACKR3, COA3, TNIP1, ARID1B, BEST3, ATOSA, CMSS1, PABPC1, TIMP3, EPG5, TMEM131, FGFR1, NPAS1, CPAP, CSE1L, HTR1B, MED4, SHOC2, VASN, NUP85, SLC1A7, TRIM43, GPR26, EDEM3, G0S2, DPP4, ENPP2, STK17B, THSD1, ENO1, GARRE1, RASGRP3, HDGF, CRYZ, SERPINA3, SMC3, CCDC91, MALT1, DCT, COL12A1, DROSHA, SLK, P4HTM, SLC22A13, ARNT2, MELK, PPARD, DLG1, PDZD8, SACK1C, SLC60A2, CDKN2D, IER5, ATG5, TNS4, AP2A1, ELOVL1, PTHLH, NADK, MICU3, FAM20C, SNU13, TMEM40, CASS4, PELP1, DUSP10, ARHGEF2, APOL6, SYNJ2, FZR1, FPR1, TMEM50A, ANKRD2, DEDD, PPFIBP1, HS3ST3A1, RPUSD4, ZP3, DENND2A, QTMAN, STPG4, CCDC34, NIF3L1, MSH6, CHMP4A, OR11H12, CYB5B, ADGRL2, PRKCA, SLC25A46, KCMF1, FEM1C, ADAMTS2, ECI2, AMIGO2, KLF4, ASB7, MTUS2, DPYD, HS1BP3, SRF, PIK3C2G, TEK, COX4I1, CACNA1C, C12orf75, FBRS, NSUN6, ARHGEF37, AGBL3, PHOSPHO2, FOS, FNTB, ZFHX3, PDGFRA, XXYLT1, IPCEF1, LNPK, DOCK5, HK2, ABHD5, ZNF469, SLC28A1, SMUG1, SDC4, CREB3L1, BTBD9, ACTA2, ACAD11, MYO1B, CFDP1, SFXN3, BCAR1, AEN, DCAF17, HEG1, CAVIN1, MAZ, SLC35F5, SFT2D2, HERPUD2, IL34, TRAK1, SLC38A6, FER1L6, SLC38A2, XPO1, ASPM, CYP46A1, GDNF, CLPX, TCF4, ABTB1, GEN1, DNAJB12, R3HCC1, HIGD2A, MEIS1, QTGAL, PDZRN3, KCNMA1, TEX35, THAP6, RASGRP1, TMEM167B, COL1A2, OR4A47, RLF, MAB21L1, ATP23, PTMA, JUNB, RUMY1, NAV2, ANKMY2, PTPN9, HAND2, BIN1, TP53BP2, AKT3, KLHDC1, DCLK2, ZNF800, EFNA5, SMAD6, NBEA, FST, LARS1, USP5, STON2, STXBP3, CLDN23, HAUS6, TSC22D2, CCT8, XPO6, PALM2AKAP2, SSH1, RAI14, RNF19A, H4C9, ABHD12B, DDX47, ERCC4, TRIM43B, SEC24C, CSPP1, SIPA1L1, AKAP6, TRERF1, FOXP1, ZNF16, OR4F16, BEND6, TUSC1, STAM, MGA, ZNF85, CFAP161, WDHD1, LCLAT1, STMP1, TUT7, PCNX4, ATN1, CD276, PRKAB2, BCKDHB, DNMT1, TXNDC2, LRRC8D, CRIM1, KCNA4, CUTA, STAT1, TMC7, CRTC3, LACC1, CCSER2, ZNF354C, CTLA4, MUSK, CLIP4, KRT8, FOXL1, RPLP1, RFX8, UBR2, PLLP, SUPV3L1, LEPROT, NPEPPS, CENPO, SMAD7, PDE6D, HERPUD1, TXNDC12, SSBP4, FLT1, ING3, CA12, CUBN, CUTC, CHN1, PRSS12, CCDC146, PTP4A1, SLC1A2, ANKRD28, MND1, DSE, BATF3, UAP1, NOTCH2, HOXC8, RARS1, DCK, NCF2, PTK2, TK2, UBAP2L, DCBLD1, COLEC12, SATB2, ARHGAP22, MAGOHB, GALNT10, KCTD1, PLRG1, DDR2, HIF1A, STK10, GPR108, POU3F2, RPS6KA2, GLG1, GDAP2, ELAC2, ADAMTS6, AKAP12, PDE1C, NIPBL, RALY, RALB, PCIF1, ACTL7B, PGRMC2, RC3H1, PPM1D, HMGB1, DLGAP1, SNX24, FGGY, SEC13, FAM169A, RGMB, NR1D1, PTP4A2, ETS2, HSD3B7, ZNF273, PRDM1, CPPED1, AKIRIN2, NSMAF, TMEM200B, STEAP2, RNF152, RNF19B, OSR1, ASAP1, TEP1, H4C11, PRRC2C, ACTBL2, SAMD12, SH3BGRL3, HDAC1, SDCCAG8, VAMP2, SMG6, IKBKE, LMTK2, FAM184A, PLA2G12B, NGFR, MTSS2, TOX, LOXL1, PTK7, SWAP70, SART3, DIS3L2, UBALD1, LCOR, NR3C1, YTHDC2, FAM76B, ARPC2, CACNA1A, RPL14, RWDD4, LAMB2, NIPAL2, PEX3, TMEM44, RAP1B, ETV4, DOCK4, AMFR, CUL2, SOWAHB, ZNF438, FAM3C, LMNB1, GALK2, ABHD2, BRI3, ACP7, RFLNA, WDR5B, TNFRSF6B, PIGK, NAV3, BCLAF1, CCN6, KCNK2, DSN1, UBE2J2, UBL3, PLPP5, MRPL21, CHRNA1, ANXA11, ARHGAP21, PLIN3, TMEM45A, MRPL52, ENTPD7, PREPL, CCN2, CCNH, QSOX1, TBCA, UBE2U, IVNS1ABP, NRG1, ATXN1, TGFBR1, ANKRD55, HMGB2, ACBD6, THAP10, B3GAT3, COQ8B, FAM3D, OR4C46, ROBO1, LPCAT2, RAP1GDS1, AHSG, FAM193B, KIT, PTPRB, CCDC77, KLF10, ABCD4, ADAM12, LBR, KICS2, NR2F2, ANKRD30A, AK5, WASF2, PPIF, CWC22, ID4, ARID5B, ROR2, TXNL4B, SLC23A1, CTSZ, SMNDC1, RBL1, TEX10, SLC25A35, FYB1, OSER1, SCP2, PSG8, PICK1, RGS9, LETM2, AZI2, SNX11, POLA2, GCG, RGS3, HLA-DQB1, RUNX1, RNF216, CSGALNACT2, CEP63, SLC16A5, ZSCAN23, C14orf132, TRIM8, CWF19L2, SASH1, CCBE1, YWHAZ, DNAJB6, PIP4K2B, HHIPL2, GALNT15, KANK1, TMEM126A, EARS2, F2RL1, WDR75, ADAR, ADPGK, MAN1C1, ATP5F1C, OXTR, ZBTB45, PFN2, GADD45A, MBOAT2, CROCC, PSG7, ATOSB, THY1, UCP2, LRMDA, PODXL, NR5A1, ZNF366, TXLNA, IPPK, GRAMD1C, COL8A1, GFPT1, TIGD1, NSMCE2, SNTG1, TBL1X, PLEKHG4, EVC2, DAAM1, DPYSL2, MTNR1A, MTX3, LTBP1, SOCS6, LUM, PTPRJ, AKAP13, NUAK1, C11orf91, STPG2, MTDH, CALHM3, NTF3, DRC4, ISLR, AHCTF1, TM4SF4, PPP1R12A, SH3RF1, DDX1, UHRF2, FNDC7, FGF18, MEPCE, RCAN1, CCT7, FBXL14, PAMR1, MTFR1L, ZSWIM1, CEMIP, LYST, LYRM1, PRR5, GCLM, PPP1R14B, HECTD2, RIMS1, TPM2, UBASH3B, ABCG2, ARL4C, TOX2, MAP2K6, SEMA3C, COMMD8, TAF1L, ITGB6, SPRY2, S100G, ZNF787, SPIRE1, CBLL1, STX5, KLHDC10, RPL23A, FLOT1, SCG5, COA7, SIKE1, MLLT11, HEXA, PRSS3, COL5A1, CPM, NREP, RAB12, HPCAL1, GSTO1, TMEM50B, MAPK6, NFKBIL1, KATNB1, FAM156B, ABL1, SOX12, IGFBP3, GNB1L, IRF1, GSK3B, ARK2N, GSG1, YLPM1, BZW1, PXN, AVPI1, ALS2CL, EVA1B, TRMT61A, STAMBPL1, EID1, SARAF, MRPL45, MRPL58, MGLL, C16orf86, HS6ST1, LTBP4, RPL19, ATP6V0A4, SPRYD7, RASL11B, SPSB2, RCBTB2, CCDC71, ISG20, CDRT4, BCL7B, TPCN1, KIF26B, MAP2, ASB1, JRKL, CASC3, POGLUT3, NMT1, DHX33, RPL26, TCF7L2, HECTD1, DYNC1I2, ORMDL2, POT1, KCNJ3, DRAM1, BLTP3B, SPATS2L, MYH9, INSYN2B, NLN, TNFRSF19, INO80, NUP35, DUS3L, USP25, UCHL3, PGS1, ZNF143, SULF1, SLC7A1, PTDSS1, ARHGAP27, UBE2W, PBX2, ESS2, TWSG1, THBS2, CAPRIN1, PHLPP1, CDC23, UACA, GET4, HMHB1, SYNM, ATL3, RIN2, S100A10, FERMT2, PDLIM5, DUSP5, CTPS1, CALHM6, OGDH, SCAMP2, FBXW7, SMURF1, HNRNPA0, NKX2-6, CSNK1G3, FIG4, LOXL2, GALNT2, SQOR, NDFIP1, F13B, NLK, VAMP5, CTBS, PMS2, NEK6, CCND1, TNFSF9, CUEDC1, H4C8, UGT8, WDR27, DAOA, STK35, EXOSC7, GPR137, PELO, ANXA1, GREM2, CRISPLD2, KIF5B, KIAA1755, KLHL24, MBLAC2, NCOR1, EFEMP1, PDE5A, MNT, RAD54L, TMX3, HCAR2, PPP1R9A, PCBP3, EBF3, ZXDA, FSD1L, NAA20, CCL20, FOXQ1, SAMD9L, ADNP2, TM4SF18, ITPKC, PI4KB, ELP2, PPP1R17, SHQ1, CHFR, DCTN1, TAF11, NF2, PPP2CA, SGCB, EFCAB7, STARD3NL, SLC7A7, GLS, ARHGEF28, PSG11, ZDHHC2, UBE2V1, TFG, SPOCD1, NECTIN1, PROKR2, NALCN, SLC25A51, BACH1, NUBPL, ST3GAL1, PTGER4, PJA2, IGF2BP3, LEAP2, RPTOR, SND1, BRAT1, SH3PXD2B, RND3, KHDRBS2, ISCU, LAMB3, JADE2, KDM8, PSMD1, PRKCE, SH3BP4, SREK1, RSBN1L, SDCBP, CDIN1, IL20RB, SLC8A1, PSTPIP1, INHBA, CTNNA1, ADA, DMAC1, TBC1D2, DHRS12, USP4, IL6, SF3B4, IRX3, SYNCRIP, JCAD, SLC12A6, TMEM135, EIF4E, NAV1, TOP3B, EBF1, UBE2T, COL6A1, EML4, C16orf95, NAB2, ASB13, CCDC85A, TTC23L, MDFIC, HSPB8, SBF2, EMSY, MSS51, SNX18, CBFB, FLNC, MED12L, VPS8, ACSM4, PIGN, MTMR2, KCTD4, PRP4K, NKX2-4, BIVM-ERCC5, PIK3CB, NUDT4B, VPS13C, HJV, DPYSL3, CNOT1, PABPN1, KLHL29, ZNF284, UBP1, HMGA2, RPS6, CNST, KITLG, MKX, SP7, KRTAP1-5, CHPF2, CAMK1G, EFCAB6, FGF2, NAPG, CAV1, KDR, H6PD, ME3, NCKAP5, LRRFIP2, TRAPPC10, FBXO46, SLC25A25, PLPP3, DRD2, PLB1, CTHRC1, TRAM2, KCTD7, BCL2L1, COL13A1, RAP2A, LRR1, QNG1, ZNF77, ZFHX4, DDX28, SNRPF, RPGRIP1L, RMI2, ZNF3, NMBR, PDP1, SLC6A6, POLE4, AADACL3, AP2M1, TBC1D1, TXK, DHX9, NID1, MAP3K20, DEPP1, ITPKB, CLDN24, PLXNA2, ITGB5, PITPNB, ADAMTS15, CHRD, PRNP, TMEM178B, MTREX, HDAC9, SERTAD2, LPAR1, EEF1E1, COP1, PLCD3, FTO, ELK3, TPMT, ZBTB20, C6orf132, NFU1, MED23, CHSY1, ADAMTSL1, SENP8, ZBTB21, COL16A1, ECE1, LRRC8A, ITGB1, NRP1, NRDC, CORO1C, ELF2, NUDT9, IREB2, SPECC1L, ABCB8, CFAP126, DAGLB, DST, CDK15, GOLGA6A, PAPPA, MME, DPF3, NUP58, ZNF502, TM9SF3, CDH4, SLC35A3, TLE4, PDCD6, HIVEP1, RAD50, UBXN8, TIPARP, FMN2, ABI3BP, PKIB, PSG4, MACIR, DDR1, NGDN, IPO8, SLC7A14, PHIP, WWTR1, ENOX1, DEPDC7, RHOBTB1, GIN1, EAF1, RBM20, GPBAR1, PHF3, DUSP14, SPTLC2, POMK, AHI1, TEAD1, SOCS3, FAAP20, CDYL, MXRA7, PPP2R2D, NBPF1, TSPAN15, KPNA1, PRPF18, MRPL42, LHFPL2, HECW2, RPL7L1, SMAD3, CHST15, SH2B3, C1orf185, TNIK, COL6A2, SLC39A10, FGFRL1, CCDC12, USP49, ETV5, FARP1, SLC4A1AP, MN1, UBR4, MTMR11, NFE2L1, TMPRSS5, NCOA6, FOXD4L5, PILRB, CLEC14A, MTERF1, MSRB3, IL15, ARHGAP29, SENP2, TRIOBP, UTP23, DUSP12, SLIT2, ARHGAP11A, ABCD3, CEP20, URI1, PPP4R3B, TUBB, FCHSD2, SMARCD1, BMP7, S100A11, GLI2, OSMR, FKBP9, PTGR2, ALCAM, PGD, PIK3R1, PACSIN2, OGFRL1, KIRREL3, PCMTD1, ANKRD30B, ARSI, NOTCH4, TSPYL4, PLEKHA2, NGF, ZBTB35, RAPH1, TFAP2C, NCOA1, TOP2A, JDP2, LYPD6, MYOM3, ZNF217, DLC1, TASOR, ZNF425, MYLK, FAM177A1, KRR1, ANKRD30BL, BTBD19, STAU2, WDR6, PAQR6, CHD6, WBP1L, UBA5, TDG, KIF20B, ABCC2, COL4A2, LSM1, SHPRH, ZBED11, NR2C2AP, ATP2B4, CDK6, DENND3, GPATCH8, ACSL3, EFR3B, SNRPN, PDGFC, FOXI1, NR6A1, SPRED2, PKDCC, UBE2E1, EPAS1, BRIP1, ZDHHC7, TAX1BP1, SVIL, IGFL4, ZDHHC6, SSBP3, SLC38A10, EGFR, SIM1, COPRS, SEMA5A, CAVIN3, RAD18, DCLK1, GLIS3, IRF2BPL, LRRN3, PUM2, EEF1A1, AREG, CHMP6, ATG14, ZMIZ1, METRNL, FZD6, PFN1, DENND5A, NRIP1, METTL15, PSG6, YARS2, PPIAL4D, PCM1, FUBP1, SCFD2, TMEM18, MAP4K4, DGKI, PLXND1, MPPE1, CDC42EP1, XYLT1, ARHGEF18, PICALM, ADCY7, CRKL, OR1D5, PEBP1, GATB, RPTN, CPQ, MET, ARHGEF10L, CLN8, AIG1, BMPER, TTC1, APOA1, TSG101, H1-0, MTPAP, PLK2, MTFR2, IFNGR1, HAS2, GRIN2A, FNDC3B, MOXD1, C1orf116, ADCK2, DGLUCY, PXDC1, KIF27, JARID2, NTSR1, CPEB4, CD302, BANP, ANK1, SMCHD1, MIER1, SKIC3, GALC, NCKAP1, MTBP, LIMD1, RACGAP1, MKLN1, NDUFB7, BIRC6, THAP2, TICAM2, ZFP36L1, TRNT1, FBXO34, DPH5, TMEM209, H3C12, PTPN21, COPS5, GTF2E1, CBR3, ZNF699, LEKR1, PCDH1, LRTOMT, UBTD2, MPG, GBE1, GNAI2, ATP2A2, JAK2, TYRO3, KIZ, C1D, PPP1R3G, TBC1D2B, ZFPM2, ABTB3, CYB5R4, PPP2CB, SPCS2, ZMAT1, SPIN4, LEO1, TTC7A, TSFM, LATS2, CACNA2D4, PPL, SCARB2, CCDC80, RPL37A, TMEM216, CNEP1R1, KLHL42, EID3, TET2, FBXO32, LRRC34, TRPC4, MAN2A1, ZFAND5, DNAJC2, GPBP1, CDC42EP4, ADAMTS12, YIPF5, ERRFI1, PDE7B, PSAT1, FBLN7, TNFSF4, CALML3, HMOX1, RAPGEF6, MYOF, TET3, ATF2, RGS12, BCOR, ZNF786, ARL11, KRTAP9-9, TACC2, COA1, SNRPE, ASTE1, ZNF716, PABIR1, ZAR1, MPHOSPH6, FOSB, CLINT1, SBK3, SH3PXD2A, BCAT1, FAM50B, SMG7, SNX33, MICOS10, WWC1, ABL2, TNPO3, DTYMK, MYO9B, ACVRL1, SRSF3, EYA4, SLC46A3, MLPH, RAB21, MAPK8, MKRN1, HNF1B, TMTC3, STARD5, TMEM92, USP15, SENP1, SH2D4A, SPHK2, PRCD, TGFBR2, MACF1, RRAS2, TOMM20, ZNF391, SLTM, NEK10, TMEM72, PADI2, TXN2, RPL39, WNT2B, DMAC2L, TNRC6B, CDK5RAP3, PIK3C2A, CEBPZ, FAR1, NUFIP1, AMOTL2, FAM222B, ARHGAP35, TMCO1, HGH1, RUNX2, EVA1A, SEMA3D, ABLIM3, KANSL1, FBXO11, ENOSF1, UVRAG, MOSMO, KCNS2, PIMREG, BASP1, FER, GRN, PHTF2, HSPA2, MGAT5, PPP1R8, NANP, PUM3, ZCCHC8, PCDHGC5, CYP26B1, LEPR, CDC42, NUDCD1, DAB2, IL26, PYROXD1, DCAF13, UEVLD, DISP1, TBX15, IL7, NKAIN1, PMVK, RAD23B, IER5L, ETV6, ZMYND11, ARHGAP12, CDKAL1, GRHL2, SMYD3, MYNN, TEX44, ETS1, SSPN, FEZ2, SESN1, YBX3, SPG21, SAMD8, ZNF516, PGM2, TAB2, CDC50B, RASA2, CENPN, HYCC1, RNF144B, COL1A1, GALNT4, MAPKAP1, IBTK, GK5, GCNT1, UBE2V2, RGS4, LRIG3, TXNDC17, NOP58, SLC39A14, PTTG1, LIAT1, ADK, CCT5, PDLIM7, PCSK1, PSMD6, VPS25, DXO, MTHFS, PCCA, ATP5F1A, RERE, PPP4R1, SLC22A16, TGFB1I1, STAT2, SPHKAP, MRPL40, ELL2, NAA50, SGIP1, BTBD3, LGALS1, PRKAG2, CD163L1, DYNLT2, EFHC1, SRGAP2, ARX, TBX18, CD59, WDSUB1, MISO1, FRA10AC1, VWA5A, ADGRG6, KPTN, HGF, TENM2, KCTD18, DNAAF10, ACSM6, INVS, ZNF669, CAMK2B, CELSR1, MICAL2, TXNL1, IFNE, ADCYAP1, RCC1L, PDGFRB, HAS1, TSPAN3, COL4A1, GPR45, ITGA3, RBMS3, EIF2A, LMNA, RTN4, UGCG, LMBRD1, SHC4, CRLF3, GSE1, PTGES, HSPA5, PLXNA1, CIITA, NUP160, MRPL24, RTP4, ITGA5, ACP6, SP9, MED13L, DDRGK1, MMP2, CASP7, PDE4DIP, IL17RA, STK17A, LY75-CD302, ANKZF1, ZNF839, ROCK1, DDX52, VGLL4, MRPL11, CYP1B1, DHPS, SLA, TOR1AIP1, LRATD1, FCRLA, INTS6, KIFBP, LLPH, PARVA, ZNF668, UBTD1, ERI2, BHLHE40, KIF18B, PLIN2, NFATC4, HIC1, KIAA1586, GPR156, CALD1, MTCL1, APTX, RUSF1, DHX16, FRMD8, RPS23, RPL22L1, RPS27A, HACD2, NR2C1, SLC30A5, NOP53, TLN2, CCIN, C1GALT1, TM4SF1, KLC1, HERC1, GBF1, TRIO, MED15, PIAS1, PLPP4, TUBB6, SLC38A4, GTF3C5, PRPS1, PRLR, MASP1, GUSB, DNAJC15, OSBPL8, ATXN7L1, RABGAP1L, HTRA4, FSCN1, PSMG3, DNAJB7, RAPGEF2, ZNF790, NEIL3, ZSWIM6, DCAF11, VANGL1, MCFD2, ZNF710, TTC8, IWS1, CYP51A1, ANGPTL3, DKK3, RPL4, KLF7, RBM15, GNAQ, SERPINB11, NAALADL2, YWHAQ, JUN, ENPEP, RTP1, RAB1A, PTX3, TES, TMEFF2, FKTN, SUDS3, DDAH2, PIK3C3, ASPHD2, G6PC3, NONO, TAF2, LIPC, MLLT1, RAD51B, BIRC3, HDAC5, GRIK2, EZR, COX7A2L, STK40, ZNF8, NEK4, RHEX, ARHGAP18, SEMA6D, NLRP1, KRTAP4-2, NUP153, EMP1, LMOD2, PSMG1, PPP1R2, GPR68, PSG5, STRAP, S100A6, BCL9L, GRIP2, NDUFV2, BECN1, REEP5, SMOX, ADAMTS3, RHOF, ANKRD46, PDCD6IP, ESRP2, ZNF827, SLAIN2, FBXL18, ZBTB25, DONSON, VAMP3, USP24, ZC3HAV1L, CDC123, SERPINB13, LMCD1, SYNC, TGIF1, EPC2, FOXL2, CD248, ASAP2, NF1, KLHL38, RPL10A, PPP6R1, CDC42EP3, PSD3, ZZZ3, GFPT2, DIP2A, FTSJ1, ANKRD12, CABLES1, WSB2, VSIR, HYI, PCDHGB7, BUB1B, CAV2, GPR17, SLC2A3, ID3, LEPROTL1, CYSLTR2, EN1, SAR1A, ODF1, TRIM51G, TAF1B, C8orf58, RICTOR, TMEM53, SLC44A3, MRTFA, DDHD1, SNX29, ERGIC1, ZBTB43, MMP8, CYP26C1, TFCP2L1, TAF12, TRAPPC13, SHB, ZBTB18, CREB1, CAMSAP2, DSTYK, PTPRQ, KIFC3, KLF13, HSPG2, ATP5PO, PTEN, H2AJ, AFAP1, TFEB, GLUL, ZNF83, MYC, TARBP1, CRADD, SUPT7L, TBC1D5, GSDMC, COL6A3, FANK1, TNKS2, RUNX1T1, COL18A1, TNRC18, AAGAB, DYNC2H1, ASXL1, VPS53, GTPBP10, CRTAP, COLEC10, LTA, NTAQ1, FLNB, TXNDC9, EHF, TRIM48, ZNF703, ERCC2, CARMIL1, DOCK2, TOP1, NUMB, SLC4A4, MCTP1, KCNIP3, RTP3, HEPACAM2, ITGAE, STARD13, TMEM217, SS18, RPL15, DPH3, SOX9, PHKB, ASH2L, MEDAG, HNRNPLL, KCNC4, HAAO, CCDC152, SMIM24, NSMCE4A, NFIX, SLC35D4, DDAH1, TENT5A, CACNB3, NT5C2, KIF18A, CALM2, LRRC37A3, PRR16, ZNF592, PEX14, WAC, TSPYL5, RNF113B, OSTC, EBPL, NIPSNAP3A, RNF213, CXXC5, THRSP, MECOM, CDC27, GJD4, DDX10, RPS3A, MARCKS, MYSM1, ID1, SLC25A28, PSEN1, TMOD3, SEC24A, HGSNAT, STEAP1, CARHSP1, CSRP1, EEIG1, RHOC, PALLD, PHF20, WBP11, BBC3, CD109, STAT5A, DOCK10, PRDM2, ITPR3, TMEM14B, TCAF1, PISD, PDE4B, ICE1, ATP1B1, ORC4, ANTXR1, MRPL46, MREG, C12orf76, BNC2, TANC2, TMEM232, COG8, ESM1, TDRD3, PPP2R1B, P2RY2, KCNS1, EXT1, ABCA1, PTPA, MMP16, MYBBP1A, SLC15A3, MAPK13, TOP2B, GREM1, CDC6, RAD54B, SLC36A4, VCL, PLAT, PTPN14, TARS2, ZNF654, CPLX4, MOSPD2, SLC4A7, ICA1L, MAFF, DOK1, ECPAS, AHCYL2, ARPC3, SIRT1, CPA5, DUT, GRAMD2B, ITGA2, LRCH1, ZNF436, TMEM117, PPP1R12B, SRGN, BDH1, ANKH, KAZN, CAVIN2, KAT6A, PPP1R9B, NFKBIA, GPR135, C1QTNF7, C9orf50, KCTD16, CAPZB, HSPA4, TENT4B, PHLPP2, FAXC, PTBP2, LDB2, ANKS1B, QKI, BCAR3, MRPL53, FBXL7, PLGRKT, NTNG1, FRMPD4, LTBP2, SH3TC2, ITGBL1, OPN3, LRRFIP1, SNX19, PYM1, RIN3, ZCCHC24, MATN2, NR1H3, MIDEAS, RBM3, FRMD4A, WNT5A, ZNF337, ZNF789, NDUFB4, CDKN2AIP, CWC27, SKA2, MYO10, GIPC2
Column: mmc1.xls-WT_inter-no_HG_union_homer_anno-Gene_Name

Paper: PMC4248721 (part 4 of 5)
